Source: Rummagene, which extracts columns of genes from supplementary tables. Genes are given as human symbols even where the study used another organism, and not in the table's order.

Genes (621): ABCC5, ABCG2, ABHD3, ACACA, ACIN1, ACTB, ACTR2, ADA2, ADAM17, ADAMTS19, ADIPOR1, AGO3, AGPAT1, AGPS, AHNAK, AKIRIN1, ALDH1A1, ANAPC16, ANP32B, ANXA1, AP1G1, AP3M1, APLP2, APP, ARF1, ARF4, ARHGAP35, ARHGAP5, ARID1A, ARIH2, ARNT, ASPH, ASXL3, ATAD5, ATF2, ATF4, ATOSA, ATP1A1, ATP5PB, ATP6V1G1, ATP7A, ATXN1, B3GNT5, B4GALT5, BAG3, BAZ2A, BBC3, BCAR1, BCAT1, BCL2L11, BCL2L2, BCOR, BICD2, BIRC3, BIRC6, BMAL2, BMI1, BMPR2, BNIP3L, BRAP, BRD1, BRK1, BRWD1, BUB1B, BZW2, C18orf32, C1orf198, C1orf35, C6orf89, CAD, CAND1, CANX, CASP3, CAV2, CAVIN3, CBFB, CCN1, CCND1, CCND2, CCNJ, CCSER1, CCT5, CD164, CDC27, CDH2, CDK1, CDK2AP1, CDK5R1, CDK6, CDKN1B, CDKN1C, CDKN2B, CDS2, CDV3, CEP350, CHD3, CHST3, CHSY1, CLASP1, CLCN3, CLDN11, CLDND1, CLN8, CLP1, CMBL, CNN2, CNNM4, CNOT9, COPA, CORO1C, COX15, CPD, CPSF6, CREBL2, CREBZF, CRKL, CS, CSNK2A1, CSRNP2, CSTF2T, CTCF, CTDSPL, CTDSPL2, CTPS2, CUL3, CUL4A, CYBB, CYP1B1, DAB2IP, DBN1, DCAF7, DCTN5, DCUN1D1, DDIT4, DDX17, DDX20, DDX3X, DDX3Y, DEK, DGKE, DHX8, DICER1, DIRAS1, DKK2, DNAJC10, DNMT3A, DPH2, DPP8, DPYSL2, DST, DSTYK, DUSP19, DVL2, DYNLT2B, DYRK1A, DYRK2, E2F3, EAF1, ECPAS, EEF1D, EFNA1, EHD2, EIF1, EIF5A2, ELF1, ELK4, ENTPD1, EPM2A, ERBB3, ERC2, ERCC4, ERO1B, ESR1, ETS1, ETS2, ETV3, ETV5, FAABTP, FAF2, FAM168B, FAM222B, FAM53B, FARSA, FBXO3, FERMT2, FERMT3, FGF2, FICD, FMR1, FNDC3A, FNDC3B, FNIP2, FOS, FOXC1, FOXP1, FRAT2, FRK, FRS2, FUT8, G3BP1, GALNT3, GATAD2B, GEN1, GGCT, GID8, GJA1, GMNN, GNAI2, GNB1, GNS, GOSR1, GPX1, GSE1, GTF2B, GTF2H1, H3-3B, HADHA, HAPSTR1, HDAC2, HDGF, HDLBP, HECTD2, HEG1, HELLS, HERC2, HES4, HIPK1, HIPK3, HIVEP1, HMG20A, HMGB2, HNRNPA0, HNRNPA1, HNRNPA2B1, HOOK3, HOXA10, HOXB7, HOXC10, HSP90B1, HYCC2, HYOU1, IFRD1, INSIG1, IPO11, IRGQ, ISCA1, ITGA8, ITGB8, JAK3, KARS1, KCNAB3, KCTD12, KDM5B, KIAA0040, KIF16B, KIF3B, KIT, KLHL15, KLHL24, KMT2C, KMT5B, KPNA1, KPNA2, KPNA6, LAMC1, LARP4, LARP4B, LDHA, LEPROT, LHFPL2, LIFR, LIN7C, LMBR1, LNPEP, LRP6, LRSAM1, LSM14A, LTBP2, LYRM4, LYSMD1, MAML1, MAP3K10, MAP3K4, MARK1, MARVELD1, MBD3, MBNL1, MCEE, MDM2, MEGF9, MESD, METTL17, METTL2B, MEX3A, MFAP3, MFF, MGAT2, MIA3, MIDEAS, MIDN, MIER3, MKI67, MLEC, MLLT6, MME, MMGT1, MMRN1, MORF4L1, MPZL1, MRPL19, MSH6, MSN, MTA3, MTERF4, MTF1, MTOR, MXD1, MYBL1, MYH9, MYLIP, MYO10, MYOF, NACC2, NAPA, NAPEPLD, NDUFA1, NDUFV3, NFATC3, NFYB, NGRN, NHLRC3, NKRF, NKTR, NLK, NMT1, NOL11, NPTN, NR2C2AP, NRP1, NSD1, NUCLEOLIN, NUF2, NUP43, NUP58, NUP88, NUP93, OBI1, ODC1, ORMDL3, OSBPL8, OSTM1, OXR1, PABPC1, PABPC3, PAFAH1B2, PAIP2, PANK3, PAQR4, PARK7, PCDHGA4, PDE7B, PDE8B, PDGFD, PDS5A, PEAR1, PEG10, PER2, PFDN6, PGBD4, PGK1, PHACTR4, PHC2, PHF10, PIN4, PITPNA, PKIA, PLIN3, PLS3, PLXND1, POFUT1, POU3F2, PPAT, PPFIA1, PPIA, PPP1R15A, PPP1R15B, PPP1R2, PPP2CB, PPP2R1A, PPP2R2A, PPP3CA, PPP4R2, PPP6C, PRELID1, PRKAA2, PRKAB2, PRMT2IP, PRR14L, PSMB5, PSMD12, PTCD3, PTEN, PTPN11, PTPRE, PTPRJ, PTPRM, PURB, QARS1, QKI, QSER1, RAB11FIP2, RAB1A, RAB5B, RAF1, RANBP2, RAPH1, RASEF, RBBP7, RBM17, RBM28, RBM3, RBPJ, RC3H1, RC3H2, RCHY1, RCN2, RCSD1, RELT, RETREG3, REV3L, RFESD, RGMB, RHOA, RIF1, RNF24, RNF26, RNF4, RNF44, RPS24, RREB1, SACK1D, SAR1A, SATB1, SCARB2, SCD, SDC1, SDC2, SDCBP, SEC23A, SEC24B, SECISBP2L, SEH1L, SELENOF, SEMA6D, SERBP1, SERINC1, SESN2, SESN3, SETD1B, SETD5, SF3B6, SFT2D2, SFT2D3, SGPL1, SGTA, SHLD2, SIX1, SLAMF6, SLC20A1, SLC25A36, SLC25A44, SLC30A1, SLC35F6, SLC38A1, SLC39A6, SLC40A1, SLC44A1, SLC6A9, SLC71A1, SLC7A11, SLC7A6, SMARCA5, SMC1A, SNAP23, SNTB2, SPARC, SPATS2L, SPRY4, SQSTM1, SREBF2, SRSF2, SSR3, SSU72, STAMBP, STC1, STK39, STMN1, STX3, SUCLG1, SUN2, SUPT16H, TAF3, TAF6L, TAOK1, TAX1BP1, TBK1, TBL1XR1, TCF12, TCF3, TCF4, TENT5A, TET2, TFAP2A, TFG, TFRC, THBS1, TIAM1, TIAM2, TIPARP, TLE3, TMBIM6, TMCC1, TMED5, TMED7, TMED7-TICAM2, TMEM127, TMEM201, TMEM248, TMEM59, TMEM64, TMOD3, TNKS2, TOPORS, TOR1AIP1, TPD52L2, TRAM1, TRIM33, TRIM35, TRIM5, TRIM71, TRIP12, TRMO, TRPS1, TSC22D3, TSPAN13, TSPAN17, TUB, TWNK, TXLNA, TXLNG, UBC, UBE2D1, UBE2J2, UBE2N, UBE4A, UBN2, UBQLN2, UBR4, UBTD2, UBXN2B, UGCG, ULK3, USP18, USP34, USP36, UTP6, VAPB, VCAN, VCP, VEZF1, VGLL4, VPS13A, VPS53, WAPL, WDR6, WDR82, WEE1, WSB2, WWTR1, YES1, YPEL3, YWHAE, YWHAG, ZBTB10, ZBTB18, ZBTB33, ZBTB35, ZBTB37, ZBTB44, ZBTB5, ZBTB7A, ZC3H11A, ZC3H15, ZC3H7B, ZCCHC14, ZCCHC24, ZEB2, ZFAND3, ZFHX3, ZFP36L2, ZFYVE16, ZIK1, ZKSCAN8, ZNF106, ZNF197, ZNF226, ZNF227, ZNF275, ZNF292, ZNF367, ZNF460, ZNF510, ZNF616, ZNF629, ZNF638, ZNF652, ZNF681, ZNF711, ZNF749, ZNF91, ZSWIM6
Column: iovs-62-7-24_s003.xlsx-221-3p-Unnamed_3
Caption: suggested that the seven differentially expressed miRNAs interacted with mRNA transcripts of 2919 genes (**Supplemental File 3**)  Supplement 3

Genes (674): AAR2, AARS1, AASDHPPT, ABCA2, ABHD2, ABHD4, ABL2, ACD, ACLY, ADAM10, ADIPOR2, AGAP1, AGO1, AGPAT1, AGPAT3, AHNAK, AHR, AHRR, AKAP11, AKAP8, ALG10B, ALPI, AMER1, AMIGO1, AMOTL1, ANKH, ANKLE2, ANKRD11, ANKRD12, ANKRD17, ANKRD52, ANXA11, AP1M1, AP2B1, AP3M1, AP5B1, APAF1, APPL2, ARCN1, ARHGAP18, ARID5B, ARL8B, ARPC1B, ARPC5, ARPP19, ARRDC3, ARRDC4, ARSD, ASB8, ASCC3, ASH1L, ASPH, ASXL2, ATF3, ATF7, ATF7IP, ATL2, ATP2B4, ATXN10, ATXN7, ATXN7L3, ATXN7L3B, BAP1, BAZ1B, BBC3, BCCIP, BCL2, BCL2L13, BCL3, BLTP3A, BNIP3, BRD2, BRWD3, BTF3L4, BTG2, C11orf68, CA2, CACNA1E, CALD1, CALM1, CALM3, CALR, CAND1, CANX, CARM1, CASP4, CAST, CAT, CBX5, CBX6, CCDC117, CCDC6, CCDC61, CCDC80, CCDC93, CCNI, CCR5, CCSER1, CD28, CD44, CD83, CD84, CDC42EP3, CDC7, CDC73, CDK4, CDK6, CELF1, CEP43, CEP95, CHD1, CHD6, CHERP, CHPF2, CIPC, CLN3, CLPTM1L, CMPK1, CNOT10, CNOT4, COA1, COL12A1, COL1A1, COL5A1, COPS3, CPA4, CPB1, CPSF7, CRAMP1, CREB3L2, CREBRF, CREBZF, CRTC2, CRTC3, CSE1L, CSNK1G3, CSNK2A2, CSRP1, CTH, CTNNA1, CXCL12, CYB5R3, CYP1B1, D2HGDH, DAD1, DAPK1, DBF4, DCAF8, DCP2, DCUN1D2, DDX21, DENND11, DHDDS, DHX30, DIAPH1, DLG1, DLGAP4, DOT1L, DPYSL3, DRAM1, DRG1, DST, DSTYK, DUS1L, DUSP16, DYNLL2, DYRK1B, E2F8, EEF1D, EEIG1, EFCAB14, EFNA1, EIF1, EIF1AD, EIF2AK1, EIF2AK2, EIF2B1, EIF2S3B, EIF3A, EIF4A3, EIF4G1, EIF5, ELK3, ELK4, ELL2, ELMO2, ELOVL5, EMP1, ENPP2, EP300, EPG5, EPN1, ERGIC1, ESYT2, ETFDH, ETNK1, EXOSC10, FAABTP, FAM107B, FAM76B, FASN, FBXO31, FBXO38, FIGNL1, FNBP1, FNDC1, FNDC3A, FNDC3B, FOSB, FOXJ2, FOXM1, FSCN1, FTL, FZD2, G6PD, GABBR1, GABPB2, GAL, GARRE1, GAS1, GATAD1, GATAD2B, GATM, GFPT1, GGA2, GIGYF1, GLG1, GLI2, GLS, GNL3L, GOLGA8B, GORAB, GPAT4, GPATCH8, GPD1L, GPR180, GPRC5A, GPT2, GTF3C2, GTF3C3, GUCY1A1, GYG1, H2BC5, HAPSTR1, HCCS, HDLBP, HEATR1, HECTD1, HIF1AN, HINT1, HIPK2, HIPK3, HIVEP1, HK2, HLA-E, HMGB1, HMGXB4, HNF4A, HNRNPA2B1, HOOK3, HOXB2, HOXC6, HS6ST2, HSDL1, HSPA1A, HSPA4L, HSPH1, HTT, HUWE1, HYOU1, IAPP, IER3, IFNAR2, IGF2, IGF2R, IGFBP5, ILRUN, IMPDH2, INO80D, INPP5F, INTS14, IPO11, IRS1, ISG20L2, IVNS1ABP, JARID2, JDP2, JMJD1C, JPH1, JPT1, KANK2, KANSL1, KARS1, KAT6A, KAT6B, KAT7, KDELR1, KDM1A, KDM2A, KDM3B, KDM6B, KIF23, KIF5B, KLHL11, KMT2D, KPNA1, KRT80, LAMC1, LCT, LGR4, LIFR, LIMD1, LIX1L, LMAN2, LMBR1L, LMO7, LOXL4, LRP1, LRRC41, LURAP1L, LYN, LYRM4, LZTR1, MAP1B, MAPK1, MAPK7, MARCHF9, MARF1, MARS2, MATR3, MBD2, MCM2, MCM3, MCM3AP, MCMBP, MCRS1, MDC1, MDM2, MED12, MED14, MED22, MEF2D, MGA, MGARP, MIDN, MINK1, MITF, MKNK2, MLF2, MLLT10, MLLT3, MMP2, MOB1A, MON1A, MRPL18, MTMR3, MUC13, MVD, MYADM, NBEA, NCKIPSD, NEK6, NFAT5, NIPBL, NKTR, NLGN2, NOL8, NPAT, NPM1, NPR3, NR1D2, NR2C2, NR2F1, NSD1, NSUN4, NUCKS1, NUDCD1, NUFIP2, NUP153, NUP155, OAZ1, ODF2L, OSBPL2, OTUD4, PACS1, PAFAH1B2, PALLD, PAN3, PANK1, PANK3, PCDHGA8, PDCD11, PDE3A, PDE4DIP, PDIA5, PDP1, PDZD8, PERP, PFN1, PGD, PHF3, PIM1, PIP4K2A, PISD, PKD2, PKP2, PLAG1, PLAU, PLCL2, PLEC, PMP22, POC5, POGZ, POLR2C, POU2F1, PPIA, PPP1R11, PPP1R15A, PPP1R15B, PPP2R2A, PPP4R2, PRDM2, PRDM4, PRKAB2, PRKCE, PROSER1, PRRC2B, PRRC2C, PRSS23, PSD3, PSMA4, PSPC1, PTBP3, PTEN, PTGS2, PTP4A1, PTPN11, PTPN23, PTPN4, PUDP, PURA, PXDN, PXK, QKI, QSER1, R3HCC1L, RAB11FIP1, RACK1, RAD1, RAD23B, RAE1, RAN, RANBP10, RARG, RASSF5, RBBP4, RBBP6, RBFOX2, RBM12, RBM33, RBMS1, RC3H2, REL, RER1, RESF1, RETREG3, REV3L, RFX7, RGMB, RGP1, RHBDD2, RHOT1, RICTOR, RINT1, RIT1, RMND5A, RNF11, RNF213, RNH1, RPL13, RPL37, RPP30, RPS6KA2, RPTOR, RTL8A, RTN4, S100A10, SACK1H, SAE1, SAP130, SCARB1, SCN11A, SDCBP, SDR39U1, SEC61A1, SECISBP2L, SENP2, SENP5, SERPINB1, SERPINE1, SESN2, SETMAR, SF3B2, SF3B3, SFT2D2, SFXN1, SFXN2, SH3BP4, SIK1, SINHCAF, SIPA1L3, SLC15A4, SLC1A3, SLC25A25, SLC25A36, SLC25A42, SLC25A44, SLC25A46, SLC26A6, SLC35B2, SLC38A1, SLC38A2, SLC38A7, SLC39A1, SLC39A10, SLC6A18, SLC7A1, SLC7A5, SLC7A6, SLC9D1, SMARCC1, SMC1A, SMG9, SMIM13, SOAT1, SOBP, SOCS4, SON, SP2, SP3, SPRED3, SPTBN1, SQSTM1, SRCAP, SRRM1, SRRM2, SRSF11, SSH2, STRAP, STRBP, STRN, SYCE1, TAB2, TAF10, TAF4B, TALDO1, TAOK2, TATDN2, TBL1XR1, TCF20, TENM4, TENT5C, TET2, TET3, TFAP4, TFDP2, TGOLN2, THBS1, TLN1, TMBIM6, TMED10, TMED2, TMED5, TMEM101, TMEM120A, TMEM178B, TMEM179B, TMEM205, TMEM245, TMEM248, TMEM268, TMEM97, TMPO, TNFAIP3, TNFRSF10B, TNIP1, TNRC6A, TNRC6B, TONSL, TPM3, TPP1, TRAK2, TRAPPC8, TRIM26, TRIM33, TSPAN11, TUBA1B, TUBA1C, TUBB, TULP4, TXNL4B, UBAP2L, UBE2E1, UBE2E3, UBE2R2, UBE2Z, UBTF, UHMK1, UNKL, UQCC1, USP12, USP42, USP54, USP6NL, UTP25, VASH1, VEZT, VGLL3, VKORC1L1, VOPP1, VPS45, VTI1B, WDFY1, WDR11, WDR12, WDR6, WDR76, WDR81, WDR82, WEE1, WIPF2, WIZ, WNK1, XPR1, XTBD1, YARS1, YOD1, YPEL5, YTHDC1, YWHAB, YWHAQ, ZBTB18, ZBTB22, ZBTB3, ZBTB4, ZC3H11A, ZC3H14, ZC3H15, ZDHHC2, ZDHHC3, ZFAND5, ZFHX3, ZFP36, ZFP36L1, ZFP37, ZHX2, ZIC5, ZMIZ2, ZMYND11, ZNF121, ZNF217, ZNF23, ZNF281, ZNF3, ZNF395, ZNF417, ZNF503, ZNF559, ZNF618, ZNF709, ZNF711, ZNF83, ZNFX1, ZSCAN22
Column: iovs-62-7-24_s003.xlsx-143-3p-Unnamed_2
Caption: suggested that the seven differentially expressed miRNAs interacted with mRNA transcripts of 2919 genes (**Supplemental File 3**)  Supplement 3

Genes (675): AAR2, AARS1, AASDHPPT, ABCA2, ABHD2, ABHD4, ABL2, ACD, ACLY, ADAM10, ADIPOR2, AGAP1, AGO1, AGPAT1, AGPAT3, AHNAK, AHR, AHRR, AKAP11, AKAP8, ALG10B, ALPI, AMER1, AMIGO1, AMOTL1, ANKH, ANKLE2, ANKRD11, ANKRD12, ANKRD17, ANKRD52, ANXA11, AP1M1, AP2B1, AP3M1, AP5B1, APAF1, APPL2, ARCN1, ARHGAP18, ARID5B, ARL8B, ARPC1B, ARPC5, ARPP19, ARRDC3, ARRDC4, ARSD, ASB8, ASCC3, ASH1L, ASPH, ASXL2, ATF3, ATF7, ATF7IP, ATL2, ATP2B4, ATXN10, ATXN7, ATXN7L3, ATXN7L3B, BAP1, BAZ1B, BBC3, BCCIP, BCL2, BCL2L13, BCL3, BLTP3A, BNIP3, BRD2, BRWD3, BTF3L4, BTG2, C11orf68, CA2, CACNA1E, CALD1, CALM1, CALM3, CALR, CAND1, CANX, CARM1, CASP4, CAST, CAT, CBX5, CBX6, CCDC117, CCDC6, CCDC61, CCDC80, CCDC93, CCNI, CCR5, CCSER1, CD28, CD44, CD83, CD84, CDC42EP3, CDC7, CDC73, CDK4, CDK6, CELF1, CEP43, CEP95, CHD1, CHD6, CHERP, CHPF2, CIPC, CLN3, CLPTM1L, CMPK1, CNOT10, CNOT4, COA1, COL12A1, COL1A1, COL5A1, COPS3, CPA4, CPB1, CPSF7, CRAMP1, CREB3L2, CREBRF, CREBZF, CRTC2, CRTC3, CSE1L, CSNK1G3, CSNK2A2, CSRP1, CTH, CTNNA1, CXCL12, CYB5R3, CYP1B1, D2HGDH, DAD1, DAPK1, DBF4, DCAF8, DCP2, DCUN1D2, DDX21, DENND11, DHDDS, DHX30, DIAPH1, DLG1, DLGAP4, DOT1L, DPYSL3, DRAM1, DRG1, DST, DSTYK, DUS1L, DUSP16, DYNLL2, DYRK1B, E2F8, EEF1D, EEIG1, EFCAB14, EFNA1, EIF1, EIF1AD, EIF2AK1, EIF2AK2, EIF2B1, EIF2S3B, EIF3A, EIF4A3, EIF4G1, EIF5, ELK3, ELK4, ELL2, ELMO2, ELOVL5, EMP1, ENPP2, EP300, EPG5, EPN1, ERGIC1, ESYT2, ETFDH, ETNK1, EXOSC10, FAABTP, FAM107B, FAM76B, FASN, FBXO31, FBXO38, FIGNL1, FNBP1, FNDC1, FNDC3A, FNDC3B, FOSB, FOXJ2, FOXM1, FSCN1, FTL, FZD2, G6PD, GABBR1, GABPB2, GAL, GARRE1, GAS1, GATAD1, GATAD2B, GATM, GFPT1, GGA2, GIGYF1, GLG1, GLI2, GLS, GNL3L, GOLGA8B, GORAB, GPAT4, GPATCH8, GPD1L, GPR180, GPRC5A, GPT2, GTF3C2, GTF3C3, GUCY1A1, GYG1, H2BC5, HAPSTR1, HCCS, HDLBP, HEATR1, HECTD1, HIF1AN, HINT1, HIPK2, HIPK3, HIVEP1, HK2, HLA-E, HMGB1, HMGXB4, HNF4A, HNRNPA2B1, HOOK3, HOXB2, HOXC6, HS6ST2, HSDL1, HSPA1A, HSPA4L, HSPH1, HTT, HUWE1, HYOU1, IAPP, IER3, IFNAR2, IGF2, IGF2R, IGFBP5, ILRUN, IMPDH2, INO80D, INPP5F, INTS14, IPO11, IRS1, ISG20L2, IVNS1ABP, JARID2, JDP2, JMJD1C, JPH1, JPT1, KANK2, KANSL1, KARS1, KAT6A, KAT6B, KAT7, KDELR1, KDM1A, KDM2A, KDM3B, KDM6B, KIF23, KIF5B, KLHL11, KMT2D, KPNA1, KRT80, LAMC1, LCT, LGR4, LIFR, LIMD1, LIX1L, LMAN2, LMBR1L, LMO7, LOXL4, LRP1, LRRC41, LURAP1L, LYN, LYRM4, LZTR1, MAP1B, MAPK1, MAPK7, MARCHF9, MARF1, MARS2, MATR3, MBD2, MCM2, MCM3, MCM3AP, MCMBP, MCRS1, MDC1, MDM2, MED12, MED14, MED22, MEF2D, MGA, MGARP, MIDN, MINK1, MITF, MKNK2, MLF2, MLLT10, MLLT3, MMP2, MOB1A, MON1A, MRPL18, MTMR3, MUC13, MVD, MYADM, NAA80, NBEA, NCKIPSD, NEK6, NFAT5, NIPBL, NKTR, NLGN2, NOL8, NPAT, NPM1, NPR3, NR1D2, NR2C2, NR2F1, NSD1, NSUN4, NUCKS1, NUDCD1, NUFIP2, NUP153, NUP155, OAZ1, ODF2L, OSBPL2, OTUD4, PACS1, PAFAH1B2, PALLD, PAN3, PANK1, PANK3, PCDHGA8, PDCD11, PDE3A, PDE4DIP, PDIA5, PDP1, PDZD8, PERP, PFN1, PGD, PHF3, PIM1, PIP4K2A, PISD, PKD2, PKP2, PLAG1, PLAU, PLCL2, PLEC, PMP22, POC5, POGZ, POLR2C, POU2F1, PPIA, PPP1R11, PPP1R15A, PPP1R15B, PPP2R2A, PPP4R2, PRDM2, PRDM4, PRKAB2, PRKCE, PROSER1, PRRC2C, PRSS23, PSD3, PSMA4, PSPC1, PTBP3, PTEN, PTGS2, PTP4A1, PTPN11, PTPN23, PTPN4, PUDP, PURA, PXDN, PXK, QKI, QSER1, R3HCC1L, RAB11FIP1, RACK1, RAD1, RAD23B, RAE1, RAN, RANBP10, RARG, RASSF5, RBBP4, RBBP6, RBFOX2, RBM12, RBM33, RBMS1, RC3H2, REL, RER1, RESF1, RETREG3, REV3L, RFX7, RGMB, RGP1, RHBDD2, RHOT1, RICTOR, RINT1, RIT1, RMND5A, RNF11, RNF213, RNH1, RPL13, RPL37, RPP30, RPS6KA2, RPTOR, RTL8A, RTN4, S100A10, SACK1H, SAE1, SAP130, SARS1, SCARB1, SCN11A, SDCBP, SDR39U1, SEC61A1, SECISBP2L, SENP2, SENP5, SEPTIN3, SERPINB1, SERPINE1, SESN2, SETMAR, SF3B2, SF3B3, SFT2D2, SFXN1, SFXN2, SH3BP4, SIK1, SINHCAF, SIPA1L3, SLC15A4, SLC1A3, SLC25A25, SLC25A36, SLC25A42, SLC25A44, SLC25A46, SLC26A6, SLC35B2, SLC38A1, SLC38A2, SLC38A7, SLC39A1, SLC39A10, SLC6A18, SLC7A1, SLC7A5, SLC7A6, SLC9D1, SMARCC1, SMC1A, SMG9, SMIM13, SOAT1, SOBP, SOCS4, SON, SP2, SP3, SPRED3, SPTBN1, SQSTM1, SRCAP, SRRM1, SRRM2, SRSF11, SSH2, STRAP, STRBP, STRN, SYCE1, TAB2, TAF10, TAF4B, TALDO1, TAOK2, TATDN2, TBL1XR1, TCF20, TENM4, TENT5C, TET2, TET3, TFAP4, TGOLN2, THBS1, TLN1, TMBIM6, TMED10, TMED2, TMED5, TMEM101, TMEM120A, TMEM178B, TMEM179B, TMEM205, TMEM245, TMEM248, TMEM268, TMEM97, TMPO, TNFAIP3, TNFRSF10B, TNIP1, TNRC6A, TNRC6B, TONSL, TPM3, TPP1, TRAK2, TRAPPC8, TRIM26, TRIM33, TSPAN11, TUBA1B, TUBA1C, TUBB, TULP4, TXNL4B, UBAP2L, UBE2E1, UBE2E3, UBE2R2, UBE2Z, UBTF, UHMK1, UNKL, UQCC1, USP12, USP42, USP54, USP6NL, UTP25, VASH1, VEZT, VGLL3, VKORC1L1, VOPP1, VPS45, VTI1B, WDFY1, WDR11, WDR12, WDR6, WDR76, WDR81, WDR82, WEE1, WIPF2, WIZ, WNK1, XPR1, XTBD1, YARS1, YOD1, YPEL5, YTHDC1, YWHAB, YWHAQ, ZBTB18, ZBTB22, ZBTB3, ZBTB4, ZC3H11A, ZC3H14, ZC3H15, ZDHHC2, ZDHHC3, ZFAND5, ZFHX3, ZFP36, ZFP36L1, ZFP37, ZHX2, ZIC5, ZMIZ2, ZMYND11, ZNF121, ZNF217, ZNF23, ZNF281, ZNF3, ZNF395, ZNF417, ZNF503, ZNF559, ZNF618, ZNF709, ZNF711, ZNF83, ZNFX1, ZSCAN22
Column: iovs-62-7-24_s003.xlsx-143-3p-Unnamed_3
Caption: suggested that the seven differentially expressed miRNAs interacted with mRNA transcripts of 2919 genes (**Supplemental File 3**)  Supplement 3

Genes (876): AAK1, AAMP, AASDHPPT, ABCC5, ABL1, ABRAXAS1, ACAT2, ACBD3, ACOX1, ACP1, ACTR1A, ACTR1B, ACTR2, ADAMTS5, ADAMTSL3, ADAR, ADAT2, ADD3, AFF4, AGAP1, AGGF1, AGPS, AHI1, AHNAK, AHR, AIMP1, AK6, AKAP11, AKAP3, AKAP9, AKR7A2, AKT3, ALDH5A1, ALS2, ANKH, ANKIB1, ANKLE2, ANKRD13A, ANKRD49, ANKRD52, ANP32A, ANP32B, ANXA7, APOLD1, APPBP2, ARCN1, ARF3, ARHGAP18, ARHGEF12, ARID1A, ARID4A, ARMCX2, ARMCX3, ARPP19, ARRDC4, ASH1L, ATF2, ATG16L1, ATL2, ATL3, ATP1A1, ATP6V1E1, ATP9B, ATRX, ATXN1, ATXN10, AVL9, B2M, B4GALT5, BAZ1A, BAZ2A, BBIP1, BCAP29, BCOR, BECN1, BMPR2, BNC1, BNIP2, BOD1L1, BPTF, BRD3, BRD8, BRMS1L, BRPF3, BRWD1, BTF3L4, BTG3, C11orf58, C19orf47, C21orf91, C5orf22, C5orf34, C6orf62, CALCB, CALML4, CANX, CAP1, CAP2, CAPNS1, CAPZA1, CASP3, CAV1, CBLL1, CBX5, CCDC12, CCDC25, CCDC47, CCDC82, CCL7, CCN1, CCNB1, CCND2, CCNG1, CCNT1, CCNT2, CCSAP, CCT4, CCT7, CD44, CD46, CD55, CDC20, CDC6, CDK2AP1, CDK4, CDK6, CDKN1B, CDV3, CEBPZ, CELF2, CEMIP, CEMIP2, CENPF, CEP128, CEP350, CEP43, CERS5, CHCHD1, CHD1, CHD4, CHD9, CHEK2, CHST10, CHSY1, CILK1, CKAP4, CKB, CLASP1, CLK2, CLPTM1L, CLSTN1, CLTC, CNTN1, COG8, COL11A1, COL12A1, COL1A2, COL4A2, COL5A2, CORO1C, COXFA4, CPEB2, CPLANE1, CRTAP, CSDE1, CSE1L, CSGALNACT2, CSNK1A1, CSNK2A1, CSPP1, CSRP1, CSTF2T, CTCF, CTR9, CUL1, CWF19L1, CXADR, CYP2R1, DAZAP2, DCAF7, DCK, DCN, DCP1A, DDX17, DDX3X, DDX5, DHCR24, DHX15, DHX36, DIAPH1, DICER1, DIDO1, DLG3, DLGAP5, DMWD, DNAAF5, DNAJB4, DNAJB9, DNAJC3, DNMT3A, DOK6, DONSON, DPF2, DRAM1, DRG1, DRG2, DROSHA, DSC2, DSEL, DSTYK, DUSP1, DUSP16, DVL3, DYNC1H1, DYNLT1, DYNLT3, DYRK1B, DYRK2, DYRK3, ECPAS, EFTUD2, EHF, EIF1, EIF1AD, EIF2AK2, EIF2S3, EIF4EBP2, EIF4ENIF1, EIF4G1, EIF4G2, ELF1, ELK4, ENSA, EOGT, EP300, EPAS1, EPG5, EPHA4, ERC1, ERCC1, ERCC6, ERCC6L, ESYT2, ETAA1, ETV1, EXOSC2, EXTL3, FAM107B, FAM117B, FAM168B, FAM193A, FAN1, FANCL, FARSB, FASTKD1, FAT4, FBLN7, FBXL19, FBXO22, FERMT2, FGF2, FGF5, FHIP2A, FIGN, FKBP1A, FKBP4, FLCN, FLNA, FMN2, FN1, FNDC3A, FOXC1, FOXJ3, FOXK1, FRMD6, FST, FXR1, FZD6, G3BP1, G3BP2, GALNT1, GALNT2, GAS1, GAS2L3, GATAD2B, GCN1, GCNT3, GFM1, GFPT1, GGCT, GID8, GIGYF1, GIGYF2, GINM1, GLCCI1, GLRX3, GLS, GNAI3, GNAL, GNPNAT1, GOLGB1, GOLPH3L, GPCPD1, GPRASP3, GRB2, GREM1, GTF2A1, H1-2, H3-5, H4C4, HACD2, HACD3, HEATR1, HECTD1, HEG1, HERC4, HERC5, HEY2, HIBCH, HIF1AN, HIPK1, HIPK2, HIRA, HIVEP1, HLA-B, HMGN4, HNRNPA0, HNRNPC, HNRNPH1, HNRNPH3, HNRNPM, HNRNPUL2, HOXB8, HOXD11, HSP90B1, HSPA4, HSPH1, HTATSF1, HYOU1, IARS1, IBTK, ICE1, IGBP1, IGF2R, IGFBP5, IKBKB, IKZF5, IL17RA, IL18R1, INIP, INSR, IPO7, IREB2, IRF4, ISCU, ITGA8, ITM2B, ITPK1, ITPR2, ITPRID2, IVNS1ABP, JAK1, JRK, JUNB, KAZN, KDM1B, KDM4A, KDM6A, KDM6B, KEAP1, KHDRBS1, KHSRP, KIAA0232, KIAA1328, KIAA2013, KIF23, KIF3B, KIF5B, KLHL20, KLHL28, KMT2A, KMT2C, KMT5B, KPNA2, KPNA6, L2HGDH, LAMA4, LAMB2, LAPTM4A, LAPTM4B, LARP1, LARP4B, LBR, LCOR, LIFR, LIMA1, LIMCH1, LIN7C, LIX1L, LMAN1, LMBR1L, LMNB1, LONRF2, LOX, LPAR1, LPGAT1, LRP11, LRRC45, LSG1, LSS, LYRM2, LYSMD3, MACC1, MAP1B, MAP3K2, MAP3K20, MAP3K21, MAP4K4, MAPKAPK2, MAT2A, MBIP, MBNL1, MCL1, MCM4, MDM2, ME2, MED12L, MET, MFF, MGA, MKI67, MKNK1, MLLT10, MNT, MOB3B, MORC4, MORF4L1, MOV10, MPI, MPP2, MPZL1, MRPS7, MSMO1, MSRB3, MTDH, MTF2, MTHFD2, MTMR10, MTX3, MXD1, MYC, MYO6, MYSM1, NAA25, NAA50, NAPEPLD, NBR1, NCBP1, NCK1, NCKAP1, NCOA2, NCOR2, NDUFB5, NDUFV1, NEMP1, NET1, NFAT5, NFATC2IP, NFKB1, NFKB2, NGRN, NIFK, NIPSNAP3A, NME2, NOTCH2, NPAT, NPTX1, NR1D2, NR6A1, NRARP, NRDC, NTN4, NUCKS1, NUCLEOLIN, NUFIP2, NUMA1, NUP160, NUP214, NUP50, OLFM1, OSBP, OST4, OSTF1, OTUD1, OTUD6B, PA2G4, PACS1, PAK2, PAWR, PCBP1, PCDH9, PCNX1, PDGFC, PDLIM1, PDLIM5, PDZD8, PER3, PEX26, PGM1, PHACTR2, PHF1, PHF3, PHKA2, PHLDB1, PHLPP2, PIP4K2A, PLAG1, PLEKHA8, PLEKHO2, PLOD2, PM20D2, PMP22, PMPCB, PNMA2, POGZ, POLQ, POMK, POSTN, POU2F2, PPP2R1A, PPP2R2A, PPP4R4, PPP6C, PPP6R3, PRDM2, PRKAA1, PRKAB2, PRKAR1A, PRKAR2A, PRKDC, PRNP, PRPF3, PRPF40A, PRRC2C, PRRX1, PRUNE2, PRXL2A, PSAT1, PSKH2, PSMA7, PSMD1, PSME3, PTBP3, PTDSS1, PTEN, PTGS2, PTP4A1, PTPN11, PTPN12, PTPN13, PTPRG, PUM2, PURA, PURB, PUS3, QSER1, RAB11A, RAB11FIP2, RAB18, RAB20, RAB23, RAB2A, RAB31, RAB3GAP1, RABGAP1, RAD23A, RALGPS2, RANBP10, RANBP2, RAPGEF2, RARS1, RASSF9, RB1, RBBP6, RBM19, RBM28, RBM6, RC3H2, RCN1, RCN3, REV3L, RGS2, RIF1, RIMOC1, RINT1, RIOK2, RLF, RNF141, RNF19A, RNF213, RNF217, RNF38, RNPS1, RO60, RPA2, RPL13, RPL15, RPL23, RPL27, RPL35, RPL36, RPL37A, RPN2, RPS6KB1, RREB1, RRP8, RSF1, RUVBL1, S100PBP, SACS, SAMD9, SAP130, SBNO1, SCAF11, SCAI, SCAMP3, SCML2, SCO1, SCRN3, SEC24A, SELENOW, SENP5, SENP6, SERPINH1, SESN1, SESN2, SESTD1, SETD5, SETD7, SETX, SF1, SF3B1, SF3B3, SFMBT2, SFPQ, SFT2D2, SGK1, SGMS2, SH3BP5L, SH3D19, SH3GL1, SIK1, SIX4, SKIC3, SKP2, SLC20A1, SLC25A17, SLC25A36, SLC25A44, SLC26A6, SLC30A1, SLC30A9, SLC38A2, SLC39A10, SLC4A1AP, SLC4A7, SLC7A6, SLFN11, SLX4IP, SMAD2, SMAD7, SMC6, SMG1, SMIM13, SMIM14, SMURF1, SNAI1, SNX11, SOCS6, SOD2, SON, SORL1, SOWAHC, SP1, SP3, SPAG5, SPCS3, SPIRE1, SPOPL, SPRYD4, SPTY2D1, SRPK1, SRR, SRRM2, SRSF4, SRSF8, SS18L1, ST3GAL1, ST3GAL5, STAT1, STAU1, STC2, STK24, STK38L, STMN1, STMP1, STX12, SUPT16H, SYAP1, SYNDIG1L, SYNE2, SYNGR3, SYNJ2, SYPL1, SYT16, SYTL2, TACC1, TAOK1, TASOR2, TBC1D24, TCERG1, TCF25, TCTA, TENT5A, TET2, TEX261, TFG, TGFBI, TGFBR1, TGFBR3, TGIF2, THBS1, THUMPD1, TIFA, TIMM50, TIMP3, TLCD1, TLE3, TLK2, TM2D3, TMEM167A, TMEM255A, TMEM35B, TMEM39A, TMEM59, TMEM64, TMEM87A, TMF1, TMTC3, TMX1, TNFAIP1, TNFRSF12A, TNFSF10, TNPO2, TNRC6A, TNRC6B, TNRC6C, TOB1, TOMM70, TOR1AIP2, TP53INP1, TP53RK, TPM4, TRA2A, TRAPPC11, TRIM11, TRIM2, TRIM33, TRIM71, TRIP12, TRIQK, TRMT10B, TRNT1, TRPS1, TRUB1, TSC22D1, TSC22D3, TSKU, TSPAN5, TSPAN6, TTC33, TUBA1A, TUBB, TULP4, TUT1, TXN2, TXNDC12, TYMS, U2SURP, UBAP2L, UBE2D2, UBE2V2, UBE2Z, UBN2, UBR5, UBXN2B, UHMK1, UNG, UPF1, URB1, URB2, USP31, USP38, UTP15, VEZT, VKORC1L1, VMA21, VOPP1, VPS36, VPS37A, VPS4B, WAC, WAPL, WASF2, WBP2, WDR36, WDR43, WDR76, WDR82, WSB2, XPO1, XPO7, XYLT2, YAP1, YARS1, YPEL5, YTHDF1, YTHDF3, YWHAE, YWHAZ, YY1, ZBED4, ZBTB18, ZBTB37, ZBTB38, ZBTB41, ZC3H12C, ZDHHC21, ZDHHC23, ZFHX3, ZFP91, ZFTA, ZFYVE9, ZIC2, ZMAT3, ZMYM2, ZNF107, ZNF136, ZNF142, ZNF217, ZNF226, ZNF235, ZNF264, ZNF267, ZNF281, ZNF354B, ZNF451, ZNF460, ZNF462, ZNF483, ZNF518A, ZNF518B, ZNF644, ZNF664, ZNF703, ZNF714, ZNF724, ZNF765, ZNF800, ZNF891, ZNF91, ZNF92, ZNHIT6, ZSCAN23, ZSCAN29, ZSCAN32
Column: iovs-62-7-24_s003.xlsx-30a-3p-Unnamed_2
Caption: suggested that the seven differentially expressed miRNAs interacted with mRNA transcripts of 2919 genes (**Supplemental File 3**)  Supplement 3

Genes (876): AAK1, AAMP, AASDHPPT, ABCC5, ABL1, ABRAXAS1, ACAT2, ACBD3, ACOX1, ACP1, ACTR1A, ACTR1B, ACTR2, ADAMTS5, ADAMTSL3, ADAR, ADAT2, ADD3, AFF4, AGAP1, AGGF1, AGPS, AHI1, AHNAK, AHR, AIMP1, AKAP11, AKAP3, AKAP9, AKR7A2, AKT3, ALDH5A1, ALS2, ANKH, ANKIB1, ANKLE2, ANKRD13A, ANKRD49, ANKRD52, ANP32A, ANP32B, ANXA7, APOLD1, APPBP2, ARCN1, ARF3, ARHGAP18, ARHGEF12, ARID1A, ARID4A, ARMCX2, ARMCX3, ARPP19, ARRDC4, ASH1L, ATF2, ATG16L1, ATL2, ATL3, ATP1A1, ATP6V1E1, ATP9B, ATRX, ATXN1, ATXN10, AVL9, B2M, B4GALT5, BAZ1A, BAZ2A, BBIP1, BCAP29, BCOR, BECN1, BMPR2, BNC1, BNIP2, BOD1L1, BPTF, BRD3, BRD8, BRMS1L, BRPF3, BRWD1, BTF3L4, BTG3, C11orf58, C19orf47, C21orf91, C5orf22, C5orf34, C6orf62, CALCB, CALML4, CANX, CAP1, CAP2, CAPNS1, CAPZA1, CASP3, CAV1, CBLL1, CBX5, CCDC12, CCDC25, CCDC47, CCDC82, CCL7, CCN1, CCNB1, CCND2, CCNG1, CCNT1, CCNT2, CCSAP, CCT4, CCT7, CD44, CD46, CD55, CDC20, CDC6, CDK2AP1, CDK4, CDK6, CDKN1B, CDV3, CEBPZ, CELF2, CEMIP, CEMIP2, CENPF, CEP128, CEP350, CEP43, CERS5, CHCHD1, CHD1, CHD4, CHD9, CHEK2, CHST10, CHSY1, CILK1, CKAP4, CKB, CLASP1, CLK2, CLPTM1L, CLSTN1, CLTC, CNTN1, COG8, COL11A1, COL12A1, COL1A2, COL4A2, COL5A2, CORO1C, COXFA4, CPEB2, CPLANE1, CRTAP, CSDE1, CSE1L, CSGALNACT2, CSNK1A1, CSNK2A1, CSPP1, CSRP1, CSTF2T, CTCF, CTR9, CUL1, CWF19L1, CXADR, CYP2R1, DAZAP2, DCAF7, DCK, DCN, DCP1A, DDX17, DDX3X, DDX5, DHCR24, DHX15, DHX36, DIAPH1, DICER1, DIDO1, DLG3, DLGAP5, DMWD, DNAAF5, DNAJB4, DNAJB9, DNAJC3, DNMT3A, DOK6, DONSON, DPF2, DRAM1, DRG1, DRG2, DROSHA, DSC2, DSEL, DSTYK, DUSP1, DUSP16, DVL3, DYNC1H1, DYNLT1, DYNLT3, DYRK1B, DYRK2, DYRK3, ECPAS, EFTUD2, EHF, EIF1, EIF1AD, EIF2AK2, EIF2S3, EIF4EBP2, EIF4ENIF1, EIF4G1, EIF4G2, ELF1, ELK4, ENSA, EOGT, EP300, EPAS1, EPG5, EPHA4, ERC1, ERCC1, ERCC6, ERCC6L, ESYT2, ETAA1, ETV1, EXOSC2, EXTL3, FAM107B, FAM117B, FAM168B, FAM193A, FAN1, FANCL, FARSB, FASTKD1, FAT4, FBLN7, FBXL19, FBXO22, FERMT2, FGF2, FGF5, FHIP2A, FIGN, FKBP1A, FKBP4, FLCN, FLNA, FMN2, FN1, FNDC3A, FOXC1, FOXJ3, FOXK1, FRMD6, FST, FXR1, FZD6, G3BP1, G3BP2, GALNT1, GALNT2, GARS1, GAS1, GAS2L3, GATAD2B, GCN1, GCNT3, GFM1, GFPT1, GGCT, GID8, GIGYF1, GIGYF2, GINM1, GLCCI1, GLRX3, GLS, GNAI3, GNAL, GNPNAT1, GOLGB1, GOLPH3L, GPCPD1, GPRASP3, GRB2, GREM1, GTF2A1, H1-2, H3-5, H4C4, HACD2, HACD3, HEATR1, HECTD1, HEG1, HERC4, HERC5, HEY2, HIBCH, HIF1AN, HIPK1, HIPK2, HIRA, HIVEP1, HLA-B, HMGN4, HNRNPA0, HNRNPC, HNRNPH1, HNRNPH3, HNRNPM, HNRNPUL2, HOXB8, HOXD11, HSP90B1, HSPA4, HSPH1, HTATSF1, HYOU1, IARS1, IBTK, ICE1, IGBP1, IGF2R, IGFBP5, IKBKB, IKZF5, IL17RA, IL18R1, INIP, INSR, IPO7, IREB2, IRF4, ISCU, ITGA8, ITM2B, ITPK1, ITPR2, ITPRID2, IVNS1ABP, JAK1, JPT2, JRK, JUNB, KAZN, KDM1B, KDM4A, KDM6A, KDM6B, KEAP1, KHDRBS1, KHSRP, KIAA0232, KIAA1328, KIAA2013, KIF23, KIF3B, KIF5B, KLHL20, KLHL28, KMT2A, KMT2C, KMT5B, KPNA2, KPNA6, L2HGDH, LAMA4, LAMB2, LAPTM4A, LAPTM4B, LARP1, LARP4B, LBR, LIFR, LIMA1, LIMCH1, LIN7C, LIX1L, LMAN1, LMBR1L, LMNB1, LONRF2, LOX, LPAR1, LPGAT1, LRP11, LRRC45, LSG1, LSS, LYRM2, LYSMD3, MACC1, MAP1B, MAP3K2, MAP3K20, MAP3K21, MAP4K4, MAPKAPK2, MAT2A, MBIP, MBNL1, MCL1, MCM4, MDM2, ME2, MED12L, MET, MFF, MGA, MKI67, MKNK1, MLLT10, MNT, MOB3B, MORC4, MORF4L1, MOV10, MPI, MPP2, MPZL1, MRPS7, MSMO1, MSRB3, MTDH, MTF2, MTHFD2, MTMR10, MTX3, MXD1, MYC, MYO6, MYSM1, NAA25, NAA50, NAPEPLD, NBR1, NCBP1, NCK1, NCKAP1, NCOA2, NCOR2, NDUFB5, NDUFV1, NEMP1, NET1, NFAT5, NFATC2IP, NFKB1, NFKB2, NGRN, NIFK, NIPSNAP3A, NME1-NME2, NOTCH2, NPAT, NPTX1, NR1D2, NR6A1, NRARP, NRDC, NTN4, NUCKS1, NUCLEOLIN, NUFIP2, NUMA1, NUP160, NUP214, NUP50, OLFM1, OSBP, OST4, OSTF1, OTUD1, OTUD6B, PA2G4, PACS1, PAK2, PAWR, PCBP1, PCDH9, PCNX1, PDGFC, PDLIM1, PDLIM5, PDZD8, PER3, PEX26, PGM1, PHACTR2, PHF1, PHF3, PHKA2, PHLDB1, PHLPP2, PIP4K2A, PLAG1, PLEKHA8, PLEKHO2, PLOD2, PM20D2, PMP22, PMPCB, PNMA2, POGZ, POLQ, POMK, POSTN, POU2F2, PPP2R1A, PPP2R2A, PPP4R4, PPP6C, PPP6R3, PRDM2, PRKAA1, PRKAB2, PRKAR1A, PRKAR2A, PRKDC, PRNP, PRPF3, PRPF40A, PRRC2C, PRRX1, PRUNE2, PRXL2A, PSAT1, PSKH2, PSMA7, PSMD1, PSME3, PTBP3, PTDSS1, PTEN, PTGS2, PTP4A1, PTPN11, PTPN12, PTPN13, PTPRG, PUM2, PURA, PURB, PUS3, QSER1, RAB11A, RAB11FIP2, RAB18, RAB20, RAB23, RAB2A, RAB31, RAB3GAP1, RABGAP1, RAD23A, RALGPS2, RANBP10, RANBP2, RAPGEF2, RARS1, RASSF9, RB1, RBBP6, RBM19, RBM28, RBM6, RC3H2, RCN1, RCN3, REV3L, RGS2, RIF1, RIMOC1, RINT1, RIOK2, RLF, RNF141, RNF19A, RNF213, RNF217, RNF38, RNPS1, RO60, RPA2, RPL13, RPL15, RPL23, RPL27, RPL35, RPL36, RPL37A, RPN2, RPS6KB1, RREB1, RRP8, RSF1, RUVBL1, S100PBP, SACS, SAMD9, SAP130, SBNO1, SCAF11, SCAI, SCAMP3, SCML2, SCO1, SCRN3, SEC24A, SELENOW, SENP5, SENP6, SERPINH1, SESN1, SESN2, SESTD1, SETD5, SETD7, SETX, SF1, SF3B1, SF3B3, SFMBT2, SFPQ, SFT2D2, SGK1, SGMS2, SH3BP5L, SH3D19, SH3GL1, SIK1, SIX4, SKIC3, SKP2, SLC20A1, SLC25A17, SLC25A36, SLC25A44, SLC26A6, SLC30A1, SLC30A9, SLC38A2, SLC39A10, SLC4A1AP, SLC4A7, SLC7A6, SLFN11, SLX4IP, SMAD2, SMAD7, SMC6, SMG1, SMIM13, SMIM14, SMURF1, SNAI1, SNX11, SOCS6, SON, SORL1, SOWAHC, SP1, SP3, SPAG5, SPCS3, SPIRE1, SPOPL, SPRYD4, SPTY2D1, SRPK1, SRR, SRRM2, SRSF4, SRSF8, SS18L1, ST3GAL1, ST3GAL5, STAT1, STAU1, STC2, STK24, STK38L, STMN1, STMP1, STX12, SUPT16H, SYAP1, SYNDIG1L, SYNE2, SYNGR3, SYNJ2, SYPL1, SYT16, SYTL2, TACC1, TAF9, TAOK1, TASOR2, TBC1D24, TCERG1, TCF25, TCTA, TENT5A, TET2, TEX261, TFG, TGFBI, TGFBR1, TGFBR3, TGIF2, THBS1, THUMPD1, TIFA, TIMM50, TIMP3, TLCD1, TLE3, TLK2, TM2D3, TMEM167A, TMEM255A, TMEM35B, TMEM39A, TMEM59, TMEM64, TMEM87A, TMF1, TMTC3, TMX1, TNFAIP1, TNFRSF12A, TNFSF10, TNPO2, TNRC6A, TNRC6B, TNRC6C, TOB1, TOMM70, TOR1AIP2, TP53INP1, TP53RK, TPM4, TRA2A, TRAPPC11, TRIM11, TRIM2, TRIM33, TRIM71, TRIP12, TRIQK, TRMT10B, TRNT1, TRPS1, TRUB1, TSC22D1, TSC22D3, TSKU, TSPAN5, TSPAN6, TTC33, TUBA1A, TUBB, TULP4, TUT1, TXN2, TXNDC12, TYMS, U2SURP, UBAP2L, UBE2D2, UBE2V2, UBE2Z, UBN2, UBR5, UBXN2B, UHMK1, UNG, UPF1, URB1, URB2, USP31, USP38, UTP15, VEZT, VKORC1L1, VMA21, VOPP1, VPS36, VPS37A, VPS4B, WAC, WAPL, WASF2, WBP2, WDR36, WDR43, WDR76, WDR82, WSB2, XPO1, XPO7, XYLT2, YAP1, YARS1, YPEL5, YTHDF1, YTHDF3, YWHAE, YWHAZ, YY1, ZBED4, ZBTB18, ZBTB37, ZBTB38, ZBTB41, ZC3H12C, ZDHHC21, ZDHHC23, ZFHX3, ZFP91, ZFTA, ZFYVE9, ZIC2, ZMAT3, ZMYM2, ZNF107, ZNF136, ZNF142, ZNF217, ZNF226, ZNF235, ZNF264, ZNF267, ZNF281, ZNF354B, ZNF451, ZNF460, ZNF462, ZNF483, ZNF518A, ZNF518B, ZNF644, ZNF664, ZNF703, ZNF714, ZNF724, ZNF765, ZNF800, ZNF891, ZNF91, ZNF92, ZNHIT6, ZSCAN23, ZSCAN29, ZSCAN32
Column: iovs-62-7-24_s003.xlsx-30a-3p-Unnamed_3
Caption: suggested that the seven differentially expressed miRNAs interacted with mRNA transcripts of 2919 genes (**Supplemental File 3**)  Supplement 3

Paper: PMC8237107 (part 5 of 6)
